Paper: PMC8066950
Source: Rummagene, which extracts columns of genes from supplementary tables. Genes are given as human symbols even where the study used another organism, and not in the table's order.

Column: 41065_2021_181_MOESM2_ESM.docx-2-Genes
Caption: Totally 26**1**  Additional file 2: Table S1. The enriched pathways in Cluster 1. Table S2. The enriched pathways in Cluster 2. Table S3. Univariate Cox regression analysis of OS in OSCC patients. Table S4. Multivariate Cox regression analysis of OS in OSCC patients
Genes (41): PBX1 BOC STC2 KLB FAM3D HLF LRRK2 TNFRSF12A FXYD5 FOXD1 CYP27B1 CXCL13 ADA ENTREP1 SCNN1B SERPINE1 MFAP4 CYP4F12 GATM FUT6 TENM2 AR DSG2 GAS7 SCG5 SLCO1B3 PLAU AURKA PAQR8 DCBLD1 TEX101 ITGA5 HMGA2 SCARA5 CTSL INHBA ITGA3 SOCS1 ZNF114 FST RALGPS1

Column: 41065_2021_181_MOESM2_ESM.docx-3-Gene
Genes (9): SOCS1 STC2 BOC FST SCG5 TEX101 SCARA5 ADA DSG2

Column: 41065_2021_Article_181.nxml--Genes
Caption: cell cycle, DNA replication, and cellular senescence. Cluster 2 consists of 20 nodes and 9**3**  Top 10 hub genes with higher degree of connectivityFN1CXCL8CXCL10SPP1FOXM1AURKAISG15PLAURTPX2BIRC5
Genes (10): FOXM1 ISG15 SPP1 CXCL10 BIRC5 FN1 TPX2 AURKA PLAUR CXCL8
